Paper: PMC10720651
Source: Rummagene, which extracts columns of genes from supplementary tables. Genes are given as human symbols even where the study used another organism, and not in the table's order.

Column: Table_5.xlsx-Sheet1-Supplementary_Table_S5_Genes_within_the_identified_candidate_regions_with_signatures_of_selection_on_the_autosomes_of_Omani_dromedary_camels
Caption: Click here for additional data file
Genes (83): RPRML, YWHAE, NPAS3, GTPBP10, ITGB8, STEAP1, TEDC1, SPON1, DENND1A, PTK7, TMEM121, MTA1, FOXC1, WNT9B, TTC7B, SGCZ, SPOPL, TXNDC12, MED29, CFAP69, EPHX3, TTBK1, CRIP3, GPR32, WDPCP, ATP13A3, BTRC, IL17RD, HESX1, NXPH2, GOSR2, SYT3, NARS2, GMDS, TMEM212, DLL3, BAZ2B, DKK2, GMFG, TMEM44, BTF3L4, WIPF1, ARL4D, WDR19, CLEC11A, CRIP2, SLC22A7, CCDC73, SELENOV, PLEKHG2, SHANK1, ZFP36, RPS16, APPL1, ASB14, CUL9, GRM4, ABHD2, INSC, ZNF318, PAF1, BRD4, MACC1, DOC2B, SRF, NPEPPS, KTI12, STEAP2, CALCB, DNPH1, NOTCH3, GAB2, EIF3M, SUPT5H, RAB3B, NBEAL1, RLBP1, SAMD4B, RFC1, POLG, TIMM50, WNT3, FANCI
